Paper: PMC11218984
Source: Rummagene, which extracts columns of genes from supplementary tables. Genes are given as human symbols even where the study used another organism, and not in the table's order.

Column: pntd.0012274.s010.xlsx-Sheet1-S2_Table_List_of_top_100_highly_expressed_genes
Genes (88): ACTB ACTG1 AGRN APLP2 APP B2M C3 CALR CANX CEACAM5 CEACAM6 CKB COL1A1 COL1A2 COL3A1 COL4A1 COL4A2 COL5A1 COL6A1 COL6A2 COL6A3 CTSB DDR1 DLK1 DMBT1 EEF1A1 EEF2 EIF4G2 ENO1 EPCAM FLNA FN1 FTL GAPDH GNAS HDLBP HLA-C HNRNPA1 HSP90AB1 HSP90B1 HSPA5 IGF2 IGFBP2 IGFBP3 IGFBP5 ITM2C LAMC2 LDHA LRP1 MMP14 MMP2 NTRK2 OLFM4 P4HA1 P4HB PABPC1 PGK1 PKM PSAP RPL10 RPL13 RPL13A RPL15 RPL3 RPL4 RPL5 RPL8 RPLP0 RPS18 RPS2 RPS3 RPS6 RPS8 RPSA SCD SLC2A1 SLC6A8 SPARC TGFBI TIMP1 TMBIM6 TMSB10 TMSB4X TPI1 TPT1 TUBA1A UBC VEGFA

Column: pntd.0012274.s010.xlsx-Sheet1-Unnamed_1
Genes (96): ACTB ACTG1 AGRN APLP2 APP B2M C3 CALR CANX CEACAM5 CEACAM6 CKB COL1A1 COL1A2 COL3A1 COL4A1 COL4A2 COL5A1 COL6A1 COL6A2 COL6A3 CTSB DDR1 DLK1 DMBT1 EEF1A1 EEF2 EIF4G2 ENO1 EPCAM FLNA FN1 FTL GAPDH GNAS HDLBP HLA-C HNRNPA1 HSP90AB1 HSP90B1 HSPA5 IGF2 IGFBP2 IGFBP3 IGFBP5 ITM2C LAMC2 LDHA LRP1 MMP14 MMP2 MT-CO1 MT-CO2 MT-CO3 MT-CYB MT-ND1 MT-ND2 MT-ND4 MT-ND5 NTRK2 OLFM4 P4HA1 P4HB PABPC1 PGK1 PKM PSAP RPL10 RPL13 RPL13A RPL15 RPL3 RPL4 RPL5 RPL8 RPLP0 RPS18 RPS2 RPS3 RPS6 RPS8 RPSA SCD SLC2A1 SLC6A8 SPARC TGFBI TIMP1 TMBIM6 TMSB10 TMSB4X TPI1 TPT1 TUBA1A UBC VEGFA
